Paper: PMC5517040 (part 13 of 40)
Gene lists read by software from the paper's tables and supplementary files (Rummagene). Names were converted to human gene symbols, whatever the organism studied; row order is not kept.

Column: pcbi.1005633.s010.xlsx-Table_S8-Unnamed_378
Caption: stage IIIB LUAD in TCGA (Table 1), with 10 sDNBs identified by our method (**S8 Table**)  The genes of sDNB of every sample in stage IIIB for LUAD.(XLSX)  Click here for additional data file
Genes (10): MCCC2, CTH, TPX2, SLC4A7, HS6ST2, CENPH, HMGA2, YBX2, EFNA4, SLC25A37

Column: pcbi.1005633.s010.xlsx-Table_S8-Unnamed_379
Caption: stage IIIB LUAD in TCGA (Table 1), with 10 sDNBs identified by our method (**S8 Table**)  The genes of sDNB of every sample in stage IIIB for LUAD.(XLSX)  Click here for additional data file
Genes (9): RBM42, CNIH3, GINS4, HPS3, HSPA2, H2AC8, PROC, RNF39, ANKRD22

Column: pcbi.1005633.s010.xlsx-Table_S8-Unnamed_380
Caption: stage IIIB LUAD in TCGA (Table 1), with 10 sDNBs identified by our method (**S8 Table**)  The genes of sDNB of every sample in stage IIIB for LUAD.(XLSX)  Click here for additional data file
Genes (8): H2AC8, REC114, GALNTL6, SEMA5B, TSHR, HSD11B2, SPP1, B3GNT4

Column: pcbi.1005633.s010.xlsx-Table_S8-Unnamed_381
Caption: stage IIIB LUAD in TCGA (Table 1), with 10 sDNBs identified by our method (**S8 Table**)  The genes of sDNB of every sample in stage IIIB for LUAD.(XLSX)  Click here for additional data file
Genes (10): CTR9, CBX8, PMS1, SLC25A43, ATAD3A, PAX3, PGBD5, FBXL16, SLC25A13, MMD

Column: pcbi.1005633.s010.xlsx-Table_S8-Unnamed_382
Caption: stage IIIB LUAD in TCGA (Table 1), with 10 sDNBs identified by our method (**S8 Table**)  The genes of sDNB of every sample in stage IIIB for LUAD.(XLSX)  Click here for additional data file
Genes (10): GRB7, OR2B6, SPEM1, PDIA3, CES3, CLDN4, TFCP2L1, CA6, STK31, C5orf34

Column: pcbi.1005633.s010.xlsx-Table_S8-Unnamed_383
Caption: stage IIIB LUAD in TCGA (Table 1), with 10 sDNBs identified by our method (**S8 Table**)  The genes of sDNB of every sample in stage IIIB for LUAD.(XLSX)  Click here for additional data file
Genes (10): ZNF449, PYGB, CDK5R2, NOB1, SFXN1, KDM1A, GJB2, TMPRSS5, PCSK1, FGF11

Column: pcbi.1005633.s010.xlsx-Table_S8-Unnamed_384
Caption: stage IIIB LUAD in TCGA (Table 1), with 10 sDNBs identified by our method (**S8 Table**)  The genes of sDNB of every sample in stage IIIB for LUAD.(XLSX)  Click here for additional data file
Genes (9): SEMA4A, QSOX1, EXO1, HRAS, SACK1D, ANKS4B, RNF145, ENTPD7, GCKR

Column: pcbi.1005633.s010.xlsx-Table_S8-Unnamed_385
Caption: stage IIIB LUAD in TCGA (Table 1), with 10 sDNBs identified by our method (**S8 Table**)  The genes of sDNB of every sample in stage IIIB for LUAD.(XLSX)  Click here for additional data file
Genes (8): OSMR, GABRA4, IFITM1, PDGFC, BRME1, RAD23B, SPATS2, PGGHG

Column: pcbi.1005633.s010.xlsx-Table_S8-Unnamed_386
Caption: stage IIIB LUAD in TCGA (Table 1), with 10 sDNBs identified by our method (**S8 Table**)  The genes of sDNB of every sample in stage IIIB for LUAD.(XLSX)  Click here for additional data file
Genes (10): HHIPL2, GLB1L3, ABCC2, CARD14, SEMA7A, ZNF384, OR52B6, LCN2, GPR84, MSTO1

Column: pcbi.1005633.s010.xlsx-Table_S8-Unnamed_387
Caption: stage IIIB LUAD in TCGA (Table 1), with 10 sDNBs identified by our method (**S8 Table**)  The genes of sDNB of every sample in stage IIIB for LUAD.(XLSX)  Click here for additional data file
Genes (10): YWHAZ, GALNT2, TAF1A, HDAC8, PROSER2, COXFA4L3, H2BC12, ZIC1, NKAIN1, TESC

Column: pcbi.1005633.s010.xlsx-Table_S8-Unnamed_388
Caption: stage IIIB LUAD in TCGA (Table 1), with 10 sDNBs identified by our method (**S8 Table**)  The genes of sDNB of every sample in stage IIIB for LUAD.(XLSX)  Click here for additional data file
Genes (10): CATSPERB, RIPPLY2, PRSS27, HOXC13, SCN8A, DLGAP5, ITPR3, C1QTNF6, TUBB2B, KISS1

Column: pcbi.1005633.s010.xlsx-Table_S8-Unnamed_389
Caption: stage IIIB LUAD in TCGA (Table 1), with 10 sDNBs identified by our method (**S8 Table**)  The genes of sDNB of every sample in stage IIIB for LUAD.(XLSX)  Click here for additional data file
Genes (10): C2orf15, MROH1, TNS4, IL1RAPL2, COL24A1, CYP24A1, RUMY2, ITPKA, TIPIN, KCNQ3

Column: pcbi.1005633.s010.xlsx-Table_S8-Unnamed_390
Caption: stage IIIB LUAD in TCGA (Table 1), with 10 sDNBs identified by our method (**S8 Table**)  The genes of sDNB of every sample in stage IIIB for LUAD.(XLSX)  Click here for additional data file
Genes (10): CRACR2B, CPLX4, TNFRSF18, PON2, OVGP1, HDGF, CYP4F11, NPBWR1, LCN8, SERPINA4

Column: pcbi.1005633.s010.xlsx-Table_S8-Unnamed_391
Caption: stage IIIB LUAD in TCGA (Table 1), with 10 sDNBs identified by our method (**S8 Table**)  The genes of sDNB of every sample in stage IIIB for LUAD.(XLSX)  Click here for additional data file
Genes (10): PGLYRP4, SCML2, UGT8, BZW1, ZFP30, POM121L2, KRT86, SUCO, HMGB3, RNF183

Column: pcbi.1005633.s010.xlsx-Table_S8-Unnamed_392
Caption: stage IIIB LUAD in TCGA (Table 1), with 10 sDNBs identified by our method (**S8 Table**)  The genes of sDNB of every sample in stage IIIB for LUAD.(XLSX)  Click here for additional data file
Genes (9): CCL25, ERBB3, EPS8L3, PYY, LCN2, PGBD5, MFAP1, ACOT11, HAVCR1

Column: pcbi.1005633.s010.xlsx-Table_S8-Unnamed_393
Caption: stage IIIB LUAD in TCGA (Table 1), with 10 sDNBs identified by our method (**S8 Table**)  The genes of sDNB of every sample in stage IIIB for LUAD.(XLSX)  Click here for additional data file
Genes (9): FLAD1, ACE2, MCCD1, SARS2, HAL, CYP2C18, TDRD1, ZNF630, SDF4

Column: pcbi.1005633.s010.xlsx-Table_S8-Unnamed_394
Caption: stage IIIB LUAD in TCGA (Table 1), with 10 sDNBs identified by our method (**S8 Table**)  The genes of sDNB of every sample in stage IIIB for LUAD.(XLSX)  Click here for additional data file
Genes (9): DCBLD1, COG3, BYSL, NFE2L3, CA9, TTPAL, KLK6, DNAJC2, LHX2

Column: pcbi.1005633.s010.xlsx-Table_S8-Unnamed_395
Caption: stage IIIB LUAD in TCGA (Table 1), with 10 sDNBs identified by our method (**S8 Table**)  The genes of sDNB of every sample in stage IIIB for LUAD.(XLSX)  Click here for additional data file
Genes (8): RNF19A, AKR7A3, UGDH, TEAD1, FBXO28, FOXD3, HOMER2, MAGEA3

Column: pcbi.1005633.s010.xlsx-Table_S8-Unnamed_396
Caption: stage IIIB LUAD in TCGA (Table 1), with 10 sDNBs identified by our method (**S8 Table**)  The genes of sDNB of every sample in stage IIIB for LUAD.(XLSX)  Click here for additional data file
Genes (8): CDCA3, BARX2, NUP42, CXCL14, CNTNAP4, KPNB1, ANGPTL4, SLC5A6

Column: pcbi.1005633.s010.xlsx-Table_S8-Unnamed_397
Caption: stage IIIB LUAD in TCGA (Table 1), with 10 sDNBs identified by our method (**S8 Table**)  The genes of sDNB of every sample in stage IIIB for LUAD.(XLSX)  Click here for additional data file
Genes (10): MFSD11, NAALADL2, MAPKAP1, HTR1B, FOXH1, WNT3, ICA1, CREG2, GCM1, YWHAZ

Column: pcbi.1005633.s010.xlsx-Table_S8-Unnamed_398
Caption: stage IIIB LUAD in TCGA (Table 1), with 10 sDNBs identified by our method (**S8 Table**)  The genes of sDNB of every sample in stage IIIB for LUAD.(XLSX)  Click here for additional data file
Genes (10): SEMA3A, FBXO5, MMP17, C1QTNF6, FARSB, PDIA4, RASA1, MED20, SLC17A3, PAFAH1B3

Column: pcbi.1005633.s010.xlsx-Table_S8-Unnamed_399
Caption: stage IIIB LUAD in TCGA (Table 1), with 10 sDNBs identified by our method (**S8 Table**)  The genes of sDNB of every sample in stage IIIB for LUAD.(XLSX)  Click here for additional data file
Genes (9): CEP55, COL5A1, ESCO2, ALDH3B1, MRRF, GOT1, EMC2, TOP2A, GREB1L

Column: pcbi.1005633.s010.xlsx-Table_S8-Unnamed_400
Caption: stage IIIB LUAD in TCGA (Table 1), with 10 sDNBs identified by our method (**S8 Table**)  The genes of sDNB of every sample in stage IIIB for LUAD.(XLSX)  Click here for additional data file
Genes (10): ARHGAP8, RAD18, DPY19L1, NMRAL1, RTKN, PLEKHG2, ALG6, DSP, SLC16A2, RAF1

Column: pcbi.1005633.s010.xlsx-Table_S8-Unnamed_401
Caption: stage IIIB LUAD in TCGA (Table 1), with 10 sDNBs identified by our method (**S8 Table**)  The genes of sDNB of every sample in stage IIIB for LUAD.(XLSX)  Click here for additional data file
Genes (10): CENPE, ZNF251, GATM, SYNC, HORMAD1, GALNT3, RDM1, NT5E, H2AC17, ERO1A

Column: pcbi.1005633.s010.xlsx-Table_S8-Unnamed_402
Caption: stage IIIB LUAD in TCGA (Table 1), with 10 sDNBs identified by our method (**S8 Table**)  The genes of sDNB of every sample in stage IIIB for LUAD.(XLSX)  Click here for additional data file
Genes (10): HAO1, PNMA6A, EGF, PTGES, RAB3B, FOXA3, VPS50, IGFBP2, SPRR2E, TUBA3D

Column: pcbi.1005633.s010.xlsx-Table_S8-Unnamed_403
Caption: stage IIIB LUAD in TCGA (Table 1), with 10 sDNBs identified by our method (**S8 Table**)  The genes of sDNB of every sample in stage IIIB for LUAD.(XLSX)  Click here for additional data file
Genes (10): TNC, PRB3, RYR1, DLAT, SLC26A2, COPS6, GFRA3, AKR1D1, BEAN1, RPL7L1

Column: pcbi.1005633.s010.xlsx-Table_S8-Unnamed_404
Caption: stage IIIB LUAD in TCGA (Table 1), with 10 sDNBs identified by our method (**S8 Table**)  The genes of sDNB of every sample in stage IIIB for LUAD.(XLSX)  Click here for additional data file
Genes (10): COL1A1, FAM133A, AKR7A3, TRIM67, SLC38A1, ZNF367, RPAP1, GJB1, UNC5CL, SCN3A

Column: pcbi.1005633.s010.xlsx-Table_S8-Unnamed_405
Caption: stage IIIB LUAD in TCGA (Table 1), with 10 sDNBs identified by our method (**S8 Table**)  The genes of sDNB of every sample in stage IIIB for LUAD.(XLSX)  Click here for additional data file
Genes (10): MSTO1, CBX3, RPS6KA4, ANKLE2, TMEM81, POLR3E, ZNF540, DLX4, ACBD3, GABRB1

Column: pcbi.1005633.s010.xlsx-Table_S8-Unnamed_406
Caption: stage IIIB LUAD in TCGA (Table 1), with 10 sDNBs identified by our method (**S8 Table**)  The genes of sDNB of every sample in stage IIIB for LUAD.(XLSX)  Click here for additional data file
Genes (8): TRABD2A, BPIFA2, ERO1B, PKIB, USP18, PNPT1, ITCH, HCN2

Column: pcbi.1005633.s010.xlsx-Table_S8-Unnamed_407
Caption: stage IIIB LUAD in TCGA (Table 1), with 10 sDNBs identified by our method (**S8 Table**)  The genes of sDNB of every sample in stage IIIB for LUAD.(XLSX)  Click here for additional data file
Genes (9): EPHA5, PML, RGS20, SLC6A8, ASS1, ENTPD8, RAI14, PDCD2L, GAL3ST1

Column: pcbi.1005633.s010.xlsx-Table_S8-Unnamed_408
Caption: stage IIIB LUAD in TCGA (Table 1), with 10 sDNBs identified by our method (**S8 Table**)  The genes of sDNB of every sample in stage IIIB for LUAD.(XLSX)  Click here for additional data file
Genes (10): ZNF217, PGLYRP3, UQCC2, SOWAHB, KCNN4, HSP90B1, KNL1, CER1, KCNQ2, DUSP23

Column: pcbi.1005633.s010.xlsx-Table_S8-Unnamed_409
Caption: stage IIIB LUAD in TCGA (Table 1), with 10 sDNBs identified by our method (**S8 Table**)  The genes of sDNB of every sample in stage IIIB for LUAD.(XLSX)  Click here for additional data file
Genes (9): DOCK3, GDPD3, RAB3GAP2, SFPQ, DNAJC12, H2BC5, LCLAT1, CATSPERT, PLEKHA8

Column: pcbi.1005633.s010.xlsx-Table_S8-Unnamed_410
Caption: stage IIIB LUAD in TCGA (Table 1), with 10 sDNBs identified by our method (**S8 Table**)  The genes of sDNB of every sample in stage IIIB for LUAD.(XLSX)  Click here for additional data file
Genes (10): SMOX, TRIM15, PDK1, H2AC14, TARS2, MUC13, NUDT1, CALB1, MB, EPHX4

Column: pcbi.1005633.s010.xlsx-Table_S8-Unnamed_411
Caption: stage IIIB LUAD in TCGA (Table 1), with 10 sDNBs identified by our method (**S8 Table**)  The genes of sDNB of every sample in stage IIIB for LUAD.(XLSX)  Click here for additional data file
Genes (9): AMMECR1, ELOVL6, SYT12, ERCC6L, C1QTNF6, EARS2, EGFR, TEX55, ERBB3

Column: pcbi.1005633.s010.xlsx-Table_S8-Unnamed_412
Caption: stage IIIB LUAD in TCGA (Table 1), with 10 sDNBs identified by our method (**S8 Table**)  The genes of sDNB of every sample in stage IIIB for LUAD.(XLSX)  Click here for additional data file
Genes (10): POLB, DCAF13, NFS1, EME1, KLHL17, DNAJC4, IL36RN, PAFAH1B3, PLEK2, MDH2

Column: pcbi.1005633.s010.xlsx-Table_S8-Unnamed_413
Caption: stage IIIB LUAD in TCGA (Table 1), with 10 sDNBs identified by our method (**S8 Table**)  The genes of sDNB of every sample in stage IIIB for LUAD.(XLSX)  Click here for additional data file
Genes (9): SERBP1, RGS7, AFF2, DNA2, FADS6, XDH, ADGRF4, CHRDL2, SPTB

Column: pcbi.1005633.s010.xlsx-Table_S8-Unnamed_414
Caption: stage IIIB LUAD in TCGA (Table 1), with 10 sDNBs identified by our method (**S8 Table**)  The genes of sDNB of every sample in stage IIIB for LUAD.(XLSX)  Click here for additional data file
Genes (9): ABCC3, GOLGA1, CBX3, NKAP, VPS72, MUC17, TLX1, THBS2, LDHA

Column: pcbi.1005633.s010.xlsx-Table_S8-Unnamed_415
Caption: stage IIIB LUAD in TCGA (Table 1), with 10 sDNBs identified by our method (**S8 Table**)  The genes of sDNB of every sample in stage IIIB for LUAD.(XLSX)  Click here for additional data file
Genes (10): DEPDC7, TOP2A, ZNF565, PDP1, GREB1, NR2E1, ACOT7, EMG1, SLC25A10, TMEM263

Column: pcbi.1005633.s010.xlsx-Table_S8-Unnamed_416
Caption: stage IIIB LUAD in TCGA (Table 1), with 10 sDNBs identified by our method (**S8 Table**)  The genes of sDNB of every sample in stage IIIB for LUAD.(XLSX)  Click here for additional data file
Genes (10): RIMBP2, KIF4A, SMAP1, COPS5, FBXO45, TLK2, GET4, CSMD2, BICD1, GLTPD2

Column: pcbi.1005633.s010.xlsx-Table_S8-Unnamed_417
Caption: stage IIIB LUAD in TCGA (Table 1), with 10 sDNBs identified by our method (**S8 Table**)  The genes of sDNB of every sample in stage IIIB for LUAD.(XLSX)  Click here for additional data file
Genes (10): PLD5, TEX10, CCT5, TM2D3, SETDB1, IL20RB, ANKIB1, ASPM, PPM1G, SP8

Column: pcbi.1005633.s010.xlsx-Table_S8-Unnamed_418
Caption: stage IIIB LUAD in TCGA (Table 1), with 10 sDNBs identified by our method (**S8 Table**)  The genes of sDNB of every sample in stage IIIB for LUAD.(XLSX)  Click here for additional data file
Genes (10): IGSF1, PTP4A3, DMBX1, ARPC1A, ANGPTL4, PSMD4, SBK1, PSMC5, SLC6A3, PITX2

Column: pcbi.1005633.s010.xlsx-Table_S8-Unnamed_419
Caption: stage IIIB LUAD in TCGA (Table 1), with 10 sDNBs identified by our method (**S8 Table**)  The genes of sDNB of every sample in stage IIIB for LUAD.(XLSX)  Click here for additional data file
Genes (9): RUSF1, RREB1, TFG, OSMR, DKK4, MTBP, H2AZ2, MAGED4, IARS2

Column: pcbi.1005633.s010.xlsx-Table_S8-Unnamed_420
Caption: stage IIIB LUAD in TCGA (Table 1), with 10 sDNBs identified by our method (**S8 Table**)  The genes of sDNB of every sample in stage IIIB for LUAD.(XLSX)  Click here for additional data file
Genes (9): SPAG5, PDHA1, TNFRSF6B, GDAP1, MIS18A, EXO1, FOXA3, AQP7, IRAK1

Column: pcbi.1005633.s010.xlsx-Table_S8-Unnamed_421
Caption: stage IIIB LUAD in TCGA (Table 1), with 10 sDNBs identified by our method (**S8 Table**)  The genes of sDNB of every sample in stage IIIB for LUAD.(XLSX)  Click here for additional data file
Genes (10): LGR4, GNL2, ANAPC7, ENTREP3, WIPF3, ENAH, DTX2, CPOX, ITGA5, AMN

Column: pcbi.1005633.s010.xlsx-Table_S8-Unnamed_422
Caption: stage IIIB LUAD in TCGA (Table 1), with 10 sDNBs identified by our method (**S8 Table**)  The genes of sDNB of every sample in stage IIIB for LUAD.(XLSX)  Click here for additional data file
Genes (10): MYEOV, E2F8, CEACAM1, RPP30, ODR4, HSD17B2, UBR1, RLBP1, ODAPH, BIRC5

Column: pcbi.1005633.s010.xlsx-Table_S8-Unnamed_423
Caption: stage IIIB LUAD in TCGA (Table 1), with 10 sDNBs identified by our method (**S8 Table**)  The genes of sDNB of every sample in stage IIIB for LUAD.(XLSX)  Click here for additional data file
Genes (9): DPP4, ADGRF4, PUSL1, RNF212, LYPD1, TNFRSF10A, GBE1, DCAF8, THPO

Column: pcbi.1005633.s010.xlsx-Table_S8-Unnamed_424
Caption: stage IIIB LUAD in TCGA (Table 1), with 10 sDNBs identified by our method (**S8 Table**)  The genes of sDNB of every sample in stage IIIB for LUAD.(XLSX)  Click here for additional data file
Genes (7): ZDHHC9, METTL9, HGH1, FGB, FAM3C, CABP4, ASPM

Column: pcbi.1005633.s010.xlsx-Table_S8-Unnamed_425
Caption: stage IIIB LUAD in TCGA (Table 1), with 10 sDNBs identified by our method (**S8 Table**)  The genes of sDNB of every sample in stage IIIB for LUAD.(XLSX)  Click here for additional data file
Genes (10): SASS6, TPH2, RRM2, CUL4A, MCM3AP, AP1S1, ZNF528, MANF, STK31, PRB3

Column: pcbi.1005633.s010.xlsx-Table_S8-Unnamed_426
Caption: stage IIIB LUAD in TCGA (Table 1), with 10 sDNBs identified by our method (**S8 Table**)  The genes of sDNB of every sample in stage IIIB for LUAD.(XLSX)  Click here for additional data file
Genes (10): EIF3B, BRCA1, SLC26A2, STAMBP, YWHAG, PAAF1, RCC2, XRCC2, GJB2, H4C8

Column: pcbi.1005633.s010.xlsx-Table_S8-Unnamed_427
Caption: stage IIIB LUAD in TCGA (Table 1), with 10 sDNBs identified by our method (**S8 Table**)  The genes of sDNB of every sample in stage IIIB for LUAD.(XLSX)  Click here for additional data file
Genes (9): TMEM59L, TMEM179, COL27A1, GPRIN1, SHC1, VGF, SERPINA4, FOXI3, PABPC1L2B

Column: pcbi.1005633.s010.xlsx-Table_S8-Unnamed_428
Caption: stage IIIB LUAD in TCGA (Table 1), with 10 sDNBs identified by our method (**S8 Table**)  The genes of sDNB of every sample in stage IIIB for LUAD.(XLSX)  Click here for additional data file
Genes (10): RNASEH1, ANKRD7, FOXG1, SNRPE, GCGR, IGF2BP3, ZNF280B, FOXP4, UBE2Q1, RPP21

Column: pcbi.1005633.s010.xlsx-Table_S8-Unnamed_429
Caption: stage IIIB LUAD in TCGA (Table 1), with 10 sDNBs identified by our method (**S8 Table**)  The genes of sDNB of every sample in stage IIIB for LUAD.(XLSX)  Click here for additional data file
Genes (8): TGFA, AGRN, QSOX1, CGA, EPYC, ADCK5, ITPKA, TC2N

Column: pcbi.1005633.s010.xlsx-Table_S8-Unnamed_430
Caption: stage IIIB LUAD in TCGA (Table 1), with 10 sDNBs identified by our method (**S8 Table**)  The genes of sDNB of every sample in stage IIIB for LUAD.(XLSX)  Click here for additional data file
Genes (10): RAP1GDS1, CELSR3, XPO5, RPL36A, HOXA3, PCDHB8, ZBTB41, RDM1, LGI2, TFG

Column: pcbi.1005633.s010.xlsx-Table_S8-Unnamed_431
Caption: stage IIIB LUAD in TCGA (Table 1), with 10 sDNBs identified by our method (**S8 Table**)  The genes of sDNB of every sample in stage IIIB for LUAD.(XLSX)  Click here for additional data file
Genes (9): SMAD3, IYD, TMEM65, PITPNC1, TCEA3, TOP2A, GK3, USB1, SMNDC1

Column: pcbi.1005633.s010.xlsx-Table_S8-Unnamed_432
Caption: stage IIIB LUAD in TCGA (Table 1), with 10 sDNBs identified by our method (**S8 Table**)  The genes of sDNB of every sample in stage IIIB for LUAD.(XLSX)  Click here for additional data file
Genes (10): ABCA7, ANLN, PRCC, MGST1, SPRR2D, ARHGEF39, EEF1A2, ITGAV, MFF, KIF5A

Column: pcbi.1005633.s010.xlsx-Table_S8-Unnamed_433
Caption: stage IIIB LUAD in TCGA (Table 1), with 10 sDNBs identified by our method (**S8 Table**)  The genes of sDNB of every sample in stage IIIB for LUAD.(XLSX)  Click here for additional data file
Genes (8): GPATCH2, MSTO1, STX4, HNRNPU, FEV, MEGF10, HMGA1, EPHA10

Column: pcbi.1005633.s010.xlsx-Table_S8-Unnamed_434
Caption: stage IIIB LUAD in TCGA (Table 1), with 10 sDNBs identified by our method (**S8 Table**)  The genes of sDNB of every sample in stage IIIB for LUAD.(XLSX)  Click here for additional data file
Genes (10): APOA5, DDX47, GALNT4, TRMT2B, TARBP1, CAMK2N2, DIRAS1, HOXD11, GJA3, ZNF74

Column: pcbi.1005633.s010.xlsx-Table_S8-Unnamed_435
Caption: stage IIIB LUAD in TCGA (Table 1), with 10 sDNBs identified by our method (**S8 Table**)  The genes of sDNB of every sample in stage IIIB for LUAD.(XLSX)  Click here for additional data file
Genes (10): SACK1H, SRPK1, POLB, ABHD11, UTP25, MIS18A, AKR1B15, NME1, CCL25, INTS8

Column: pcbi.1005633.s010.xlsx-Table_S8-Unnamed_436
Caption: stage IIIB LUAD in TCGA (Table 1), with 10 sDNBs identified by our method (**S8 Table**)  The genes of sDNB of every sample in stage IIIB for LUAD.(XLSX)  Click here for additional data file
Genes (9): SLC28A1, MTBP, BRPF3, BASP1, TMPRSS13, ATAD2, RIN1, CABLES1, ALOXE3

Column: pcbi.1005633.s010.xlsx-Table_S8-Unnamed_437
Caption: stage IIIB LUAD in TCGA (Table 1), with 10 sDNBs identified by our method (**S8 Table**)  The genes of sDNB of every sample in stage IIIB for LUAD.(XLSX)  Click here for additional data file
Genes (8): FAXC, IPO8, PSAT1, EBPL, CARD14, ZFYVE19, KRT6C, RASAL1

Column: pcbi.1005633.s010.xlsx-Table_S8-Unnamed_438
Caption: stage IIIB LUAD in TCGA (Table 1), with 10 sDNBs identified by our method (**S8 Table**)  The genes of sDNB of every sample in stage IIIB for LUAD.(XLSX)  Click here for additional data file
Genes (10): ANKRD24, PDXDC1, TMEM87B, CDR2, PABPC4, L2HGDH, NCBP2, UGT3A2, KIF5A, ZNF239

Column: pcbi.1005633.s010.xlsx-Table_S8-Unnamed_439
Caption: stage IIIB LUAD in TCGA (Table 1), with 10 sDNBs identified by our method (**S8 Table**)  The genes of sDNB of every sample in stage IIIB for LUAD.(XLSX)  Click here for additional data file
Genes (9): EDN2, COQ8A, BUB3, TMEM209, DNAH14, TMLHE, NOL11, TAT, RUSC1

Column: pcbi.1005633.s010.xlsx-Table_S8-Unnamed_440
Caption: stage IIIB LUAD in TCGA (Table 1), with 10 sDNBs identified by our method (**S8 Table**)  The genes of sDNB of every sample in stage IIIB for LUAD.(XLSX)  Click here for additional data file
Genes (9): TTLL12, NUP153, CCDC183, BEND3, EFNA3, TRIP10, CTPS1, WDR75, UGDH

Column: pcbi.1005633.s010.xlsx-Table_S8-Unnamed_441
Caption: stage IIIB LUAD in TCGA (Table 1), with 10 sDNBs identified by our method (**S8 Table**)  The genes of sDNB of every sample in stage IIIB for LUAD.(XLSX)  Click here for additional data file
Genes (10): POU3F2, UGT2B28, UNC5CL, P3H3, SLC7A9, SRSF12, SPACDR, TIMP1, GEMIN4, GABARAPL1

Column: pcbi.1005633.s010.xlsx-Table_S8-Unnamed_442
Caption: stage IIIB LUAD in TCGA (Table 1), with 10 sDNBs identified by our method (**S8 Table**)  The genes of sDNB of every sample in stage IIIB for LUAD.(XLSX)  Click here for additional data file
Genes (10): TGFBI, FOXM1, COPA, IQGAP3, ALDH18A1, PAICS, AADAT, C1orf53, MTX2, TMEM52

Column: pcbi.1005633.s010.xlsx-Table_S8-Unnamed_443
Caption: stage IIIB LUAD in TCGA (Table 1), with 10 sDNBs identified by our method (**S8 Table**)  The genes of sDNB of every sample in stage IIIB for LUAD.(XLSX)  Click here for additional data file
Genes (10): TBX19, ZRANB2, SERINC2, RDM1, MYO7B, DEFB1, TFF1, MRPL9, PSG4, ZNF12

Column: pcbi.1005633.s010.xlsx-Table_S8-Unnamed_444
Caption: stage IIIB LUAD in TCGA (Table 1), with 10 sDNBs identified by our method (**S8 Table**)  The genes of sDNB of every sample in stage IIIB for LUAD.(XLSX)  Click here for additional data file
Genes (10): BRCA1, BRPF3, TMEM71, CTAG2, IARS2, SACK1A, LRRC37A3, CR1L, SOWAHB, PODXL2

Column: pcbi.1005633.s010.xlsx-Table_S8-Unnamed_445
Caption: stage IIIB LUAD in TCGA (Table 1), with 10 sDNBs identified by our method (**S8 Table**)  The genes of sDNB of every sample in stage IIIB for LUAD.(XLSX)  Click here for additional data file
Genes (9): OCIAD2, PGC, SOCS4, PPP2R5E, SUV39H2, C16orf89, ZKSCAN5, CDCA3, THUMPD2

Column: pcbi.1005633.s010.xlsx-Table_S8-Unnamed_446
Caption: stage IIIB LUAD in TCGA (Table 1), with 10 sDNBs identified by our method (**S8 Table**)  The genes of sDNB of every sample in stage IIIB for LUAD.(XLSX)  Click here for additional data file
Genes (9): YKT6, PTP4A3, PELP1, ESRP1, THPO, WBP11, FBXL6, LRRC42, NELFCD

Column: pcbi.1005633.s010.xlsx-Table_S8-Unnamed_447
Caption: stage IIIB LUAD in TCGA (Table 1), with 10 sDNBs identified by our method (**S8 Table**)  The genes of sDNB of every sample in stage IIIB for LUAD.(XLSX)  Click here for additional data file
Genes (10): ISG20L2, SSC4D, TNFAIP2, POU5F1, SRP54, ACOT13, EEF1A2, RNASEH1, HPDL, TMED5

Column: pcbi.1005633.s010.xlsx-Table_S8-Unnamed_448
Caption: stage IIIB LUAD in TCGA (Table 1), with 10 sDNBs identified by our method (**S8 Table**)  The genes of sDNB of every sample in stage IIIB for LUAD.(XLSX)  Click here for additional data file
Genes (9): SAE1, SH3RF2, RGS20, PDXDC1, FRRS1, PSAT1, NRK, NOX5, PAICS

Column: pcbi.1005633.s010.xlsx-Table_S8-Unnamed_449
Caption: stage IIIB LUAD in TCGA (Table 1), with 10 sDNBs identified by our method (**S8 Table**)  The genes of sDNB of every sample in stage IIIB for LUAD.(XLSX)  Click here for additional data file
Genes (9): COX15, LHX9, EPYC, TMEM229A, RIMKLB, DNAJC17, CHCHD7, BNIP3, H1-4

Column: pcbi.1005633.s010.xlsx-Table_S8-Unnamed_450
Caption: stage IIIB LUAD in TCGA (Table 1), with 10 sDNBs identified by our method (**S8 Table**)  The genes of sDNB of every sample in stage IIIB for LUAD.(XLSX)  Click here for additional data file
Genes (10): FBXL19, HNF1A, PCSK1, KRT80, PDX1, PCGF3, RPL4, NFS1, PLP2, KIAA1549L

Column: pcbi.1005633.s010.xlsx-Table_S8-Unnamed_451
Caption: stage IIIB LUAD in TCGA (Table 1), with 10 sDNBs identified by our method (**S8 Table**)  The genes of sDNB of every sample in stage IIIB for LUAD.(XLSX)  Click here for additional data file
Genes (8): F12, SLCO6A1, CEP55, C2CD4A, KIF4A, IFITM5, CCNP, TAF1D

Column: pcbi.1005633.s010.xlsx-Table_S8-Unnamed_452
Caption: stage IIIB LUAD in TCGA (Table 1), with 10 sDNBs identified by our method (**S8 Table**)  The genes of sDNB of every sample in stage IIIB for LUAD.(XLSX)  Click here for additional data file
Genes (9): FSCN1, TNNT1, FSTL4, AKR1C1, CAPZA3, CMSS1, PLEK2, EIF4B, TC2N

Column: pcbi.1005633.s010.xlsx-Table_S8-Unnamed_453
Caption: stage IIIB LUAD in TCGA (Table 1), with 10 sDNBs identified by our method (**S8 Table**)  The genes of sDNB of every sample in stage IIIB for LUAD.(XLSX)  Click here for additional data file
Genes (10): JMJD8, SLC9A5, GFAP, ABCA4, VEGFC, ZNF565, IQGAP3, GOLGA2, RHOV, RDM1

Column: pcbi.1005633.s010.xlsx-Table_S8-Unnamed_454
Caption: stage IIIB LUAD in TCGA (Table 1), with 10 sDNBs identified by our method (**S8 Table**)  The genes of sDNB of every sample in stage IIIB for LUAD.(XLSX)  Click here for additional data file
Genes (10): SHMT2, NME4, GLS, RASGEF1A, PDE3A, ZNF883, MRS2, PIMREG, FASTKD1, APOC3

Column: pcbi.1005633.s010.xlsx-Table_S8-Unnamed_455
Caption: stage IIIB LUAD in TCGA (Table 1), with 10 sDNBs identified by our method (**S8 Table**)  The genes of sDNB of every sample in stage IIIB for LUAD.(XLSX)  Click here for additional data file
Genes (7): ADSS1, GOLGA7B, RASAL1, BMP7, TGM5, GGCX, FLVCR1

Column: pcbi.1005633.s010.xlsx-Table_S8-Unnamed_456
Caption: stage IIIB LUAD in TCGA (Table 1), with 10 sDNBs identified by our method (**S8 Table**)  The genes of sDNB of every sample in stage IIIB for LUAD.(XLSX)  Click here for additional data file
Genes (9): MCM6, C8A, HNRNPL, NACA, CAP1, MUC6, DGAT1, MAP3K13, FGB

Column: pcbi.1005633.s010.xlsx-Table_S8-Unnamed_457
Caption: stage IIIB LUAD in TCGA (Table 1), with 10 sDNBs identified by our method (**S8 Table**)  The genes of sDNB of every sample in stage IIIB for LUAD.(XLSX)  Click here for additional data file
Genes (10): ME3, MEX3A, RBM34, ACRV1, PLAC1, EIF6, H3C4, EHF, TFAP2D, PDIK1L

Column: pcbi.1005633.s010.xlsx-Table_S8-Unnamed_458
Caption: stage IIIB LUAD in TCGA (Table 1), with 10 sDNBs identified by our method (**S8 Table**)  The genes of sDNB of every sample in stage IIIB for LUAD.(XLSX)  Click here for additional data file
Genes (10): SFXN1, ACBD6, PPP1R3G, CELSR3, OAS3, MCCD1, JSRP1, GALNT2, SAA2, HEATR1

Column: pcbi.1005633.s010.xlsx-Table_S8-Unnamed_459
Caption: stage IIIB LUAD in TCGA (Table 1), with 10 sDNBs identified by our method (**S8 Table**)  The genes of sDNB of every sample in stage IIIB for LUAD.(XLSX)  Click here for additional data file
Genes (9): TFAP2C, MTFR1, FAM91A1, MMP12, MAST1, ANPEP, MLLT11, FOXM1, SORD

Column: pcbi.1005633.s010.xlsx-Table_S8-Unnamed_460
Caption: stage IIIB LUAD in TCGA (Table 1), with 10 sDNBs identified by our method (**S8 Table**)  The genes of sDNB of every sample in stage IIIB for LUAD.(XLSX)  Click here for additional data file
Genes (10): DAND5, BEST2, CRLF2, COCH, KCTD13, TM4SF4, NUDCD1, LOXL2, ZNF16, GRB14

Column: pcbi.1005633.s010.xlsx-Table_S8-Unnamed_461
Caption: stage IIIB LUAD in TCGA (Table 1), with 10 sDNBs identified by our method (**S8 Table**)  The genes of sDNB of every sample in stage IIIB for LUAD.(XLSX)  Click here for additional data file
Genes (10): CSE1L, FGF20, DUSP4, NKAIN4, SLC16A14, ZNF605, LSM14A, SACK1H, CENPU, PGGHG

Column: pcbi.1005633.s010.xlsx-Table_S8-Unnamed_462
Caption: stage IIIB LUAD in TCGA (Table 1), with 10 sDNBs identified by our method (**S8 Table**)  The genes of sDNB of every sample in stage IIIB for LUAD.(XLSX)  Click here for additional data file
Genes (6): COMP, GOLPH3, GYS2, GPI, TRIM31, PLCXD1

Column: pcbi.1005633.s010.xlsx-Table_S8-Unnamed_463
Caption: stage IIIB LUAD in TCGA (Table 1), with 10 sDNBs identified by our method (**S8 Table**)  The genes of sDNB of every sample in stage IIIB for LUAD.(XLSX)  Click here for additional data file
Genes (9): BIRC5, ZYG11A, ZG16B, CLCN2, HMGB3, FAM131C, SCUBE3, PRAME, MYEOV

Column: pcbi.1005633.s010.xlsx-Table_S8-Unnamed_464
Caption: stage IIIB LUAD in TCGA (Table 1), with 10 sDNBs identified by our method (**S8 Table**)  The genes of sDNB of every sample in stage IIIB for LUAD.(XLSX)  Click here for additional data file
Genes (8): DGAT1, P2RY6, SPRED3, ISL1, CFHR3, LRIG3, PUS7, PON2
